Paper: PMC5886157
Source: Rummagene, which extracts columns of genes from supplementary tables. Genes are given as human symbols even where the study used another organism, and not in the table's order.

Column: ddx407.nxml--Gene
Caption: DNMT3A, C1QTNF4 and LRP1 with a significant (Z > 3.09) constraint against missense variants (**Table 2**)  Evidence for role of de novo mutation gene in autoimmunityPRKCDDNMT3AC1QTNF4SRRM2LRP1HMSDUBN2ANXA3PLD1PNPLA1GFPT2BICD1GJB3MICALL1
Genes (14): ANXA3 BICD1 C1QTNF4 DNMT3A GFPT2 GJB3 HMSD LRP1 MICALL1 PLD1 PNPLA1 PRKCD SRRM2 UBN2
